Paper: PMC10653745
Source: Rummagene, which extracts columns of genes from supplementary tables. Genes are given as human symbols even where the study used another organism, and not in the table's order.

Column: IANN_55_2280708.nxml--Feature
Caption: calculated using RF, logistic regression, and GB classifier. The obtained coefficients are summarized in **Table 3**  Summary of the coefficients of important features for differentiation between 15 cancer typesSexERBB2KEAP1TOP2ATBX3PARP3MYD88FLT1DIS3EPHB1HCK
Genes (10): DIS3, EPHB1, ERBB2, FLT1, HCK, KEAP1, MYD88, PARP3, TBX3, TOP2A

Column: IANN_A_2280708_SM9293.xlsx-Sheet1-Supplementary_table_1_Frequency_of_Identified_CNVs_in_15_types_of_cancers; IANN_A_2280708_SM9293.xlsx-Sheet3-cancers
Caption: Supplemental Material  Click here for additional data file
Genes (522): ABCB1, ABCC5, ABL1, ABL2, ABRAXAS1, ACVR1, ACVR1B, ACVR2A, ADGRA2, ADGRB1, ADGRB2, ADGRB3, AGO2, AKAP9, AKT1, AKT2, AKT3, ALK, ALOX12B, AMER1, ANKRD11, APC, APLNR, APOB, AR, ARAF, ARFRP1, ARID1A, ARID1B, ARID2, ARID5B, ASXL1, ATM, ATR, ATRX, AURKA, AURKB, AXIN1, AXIN2, AXL, B2M, BAP1, BARD1, BCL2L11, BCL6, BCOR, BCORL1, BCR, BIRC3, BIVM-ERCC5, BLM, BMPR1A, BORCS8-MEF2B, BRAF, BRCA1, BRCA2, BRD4, BRIP1, BTK, BUB1B, CALR, CARD11, CASP7, CASP8, CBFB, CBL, CCND1, CCND2, CCND3, CCNE1, CCNQ, CD22, CD274, CD79A, CD79B, CDC73, CDH1, CDK12, CDK4, CDK6, CDK8, CDKN2A, CFTR, CHD2, CHD6, CHD7, CHD8, CHEK1, CHEK2, CHUK, CIC, CREBBP, CRKL, CSF1R, CSF3R, CTCF, CTNNA1, CTNNB1, CUL3, CUL4A, CYLD, CYP17A1, CYP2D6, DAXX, DCC, DDR1, DDR2, DDX3X, DIS3, DNMT1, DNMT3A, DNMT3B, DOT1L, DPYD, DROSHA, DUSP6, EED, EGFR, ELAC2, EMSY, EP300, EPCAM, EPHA2, EPHA3, EPHA4, EPHA5, EPHA7, EPHB1, EPHB2, EPHB4, EPHB6, ERBB2, ERBB3, ERBB4, ERCC2, ERCC3, ERCC4, ERCC5, ERCC6, ERG, ERRFI1, ESR1, ESR2, ETV1, ETV4, ETV6, EWSR1, EXT1, EXT2, EZH2, EZR, F8, FAM135B, FANCA, FANCC, FANCD2, FANCE, FANCG, FANCI, FANCL, FANCM, FAS, FAT1, FAT3, FAT4, FBXW7, FGF10, FGF12, FGF14, FGF19, FGF23, FGF3, FGF4, FGF6, FGFR1, FGFR2, FGFR3, FGFR4, FH, FLCN, FLNC, FLT1, FLT3, FLT4, FMN2, FN1, FOXA1, FUBP1, FYN, GABRA6, GALNT12, GATA3, GATA4, GATA6, GEN1, GID4, GLI3, GNA11, GNA13, GNAQ, GNAS, GPC3, GREM1, GRM3, GSK3B, H3-3A, HCK, HCN1, HDAC1, HDAC9, HEY1, HGF, HIF1A, HIP1, HLA-A, HLA-B, HLA-C, HLA-DPB1, HLA-DQB1, HLA-DRB1, HNF1A, HRAS, HSD3B1, HSP90AA1, HUWE1, IDH1, IDH2, IGF1R, IGF2R, IKBKB, IKBKE, IKZF1, IL6ST, INHBA, INPP4A, INPP4B, INSR, IRF2, IRF4, IRS1, ITK, JAK1, JAK2, JAK3, JUN, KDM5A, KDM5C, KDM6A, KDR, KEAP1, KEL, KIF1B, KIT, KLF4, KLHL6, KMT2A, KMT2D, KRAS, LATS2, LCK, LCP1, LMO1, LRP1B, LYN, LZTR1, MACF1, MAML1, MAP2K1, MAP2K2, MAP3K1, MAP3K13, MAP3K14, MAPK1, MAPK8, MAPK8IP1, MAX, MCL1, MDC1, MDM2, MDM4, MECOM, MED12, MEF2B, MEN1, MERTK, MET, MITF, MKNK1, MLH1, MLH3, MPL, MRE11, MSH2, MSH3, MSH6, MSN, MSR1, MST1R, MTAP, MTOR, MUC16, MUTYH, MYB, MYD88, MYH9, NBN, NCOR1, NCOR2, NEB, NEK11, NF1, NF2, NFE2L2, NFKBIA, NIN, NOTCH1, NOTCH2, NOTCH3, NOTCH4, NPM1, NRAS, NRG3, NSD1, NSD2, NSD3, NT5C2, NTHL1, NTRK1, NTRK2, NTRK3, NUP93, NUTM1, PAK3, PAK5, PALB2, PALLD, PARP1, PARP2, PARP3, PARP4, PAX3, PAX5, PBRM1, PDCD1, PDCD1LG2, PDE11A, PDE4DIP, PDGFRA, PDGFRB, PDK1, PDPK1, PHOX2B, PIK3C2B, PIK3C2G, PIK3C3, PIK3CA, PIK3CB, PIK3CD, PIK3CG, PIK3R1, PIK3R2, PIM1, PLCG1, PMS1, PMS2, POLD1, POLE, POT1, PPARG, PPM1D, PPP2R1A, PPP2R2A, PPP6C, PRDM1, PREX2, PRKACA, PRKAR1A, PRKCA, PRKCB, PRKCI, PRKD1, PRKDC, PRSS1, PTCH1, PTCH2, PTEN, PTK2, PTP4A1, PTPN11, PTPN13, PTPRB, PTPRD, PTPRO, PTPRS, PTPRT, QKI, RAC1, RAC2, RAD21, RAD50, RAD51, RAD51B, RAD51D, RAD52, RAD54L, RAF1, RARA, RB1, RBL1, RBM10, RECQL4, REL, RELA, RELN, RET, RGPD3, RHBDF2, RHOA, RICTOR, RNASEL, RNF43, ROBO1, ROS1, RPS6KA3, RPS6KB2, RPTOR, RRM1, RUNX1, RUNX1T1, SBDS, SDC4, SDHA, SDHAF2, SDHB, SDHC, SDHD, SETD2, SF1, SF3B1, SGK1, SI, SLIT2, SLX4, SMAD2, SMAD3, SMAD4, SMARCA2, SMARCA4, SMARCB1, SMARCE1, SMC1A, SMO, SNCAIP, SOS1, SOX10, SOX9, SPEN, SPINK1, SPOP, SPRED1, SPTA1, SRC, SRD5A2, SRY, STAG2, STAT1, STAT3, STAT4, STAT6, STK11, SUFU, SUZ12, SYK, TAF1, TBL1XR1, TBX3, TCF4, TCF7L2, TEC, TEK, TENT5C, TET2, TFE3, TFG, TGFBR2, TIPARP, TLR4, TMEM127, TMPRSS2, TNFAIP3, TNFRSF14, TNN, TOP1, TOP2A, TP53, TP63, TP73, TPR, TRAF7, TSC1, TSC2, TSHR, TYRO3, U2AF1, UBR5, USP8, VEGFA, VHL, WEE1, WNT10B, WRN, WT1, XPC, XPO1, XRCC1, XRCC2, XRCC3, XRCC4, YAP1, ZFHX3, ZNF217, ZNF521
